Gene lists read by software from the paper's tables and supplementary files (Rummagene). Names were converted to human gene symbols, whatever the organism studied; row order is not kept.

Genes (362): A2M ABCA3 ABI1 ACAP2 ACOX2 ACVR1 ADAM12 ADAMTS2 ADAMTS9 ADH1B AFF3 AGR2 AKR1B1 ANGPTL2 ANXA5 AP1S1 APH1A AR ARFIP2 ARHGAP12 ARHGAP15 ARID5B ASF1B ASPN ATAD2 ATF3 ATP10D ATP5F1D ATP8A1 ATP9B ATXN1 AURKA AZGP1 B2M BRWD1 C10orf53 C1R C3AR1 C7 CA4 CACNB4 CADPS CALD1 CAPN2 CASR CAV1 CCDC170 CCL18 CCN2 CCNB2 CCND1 CCPG1 CD2 CD36 CD53 CDC20 CDC50A CDH11 CDKN3 CEBPD CFAP100 CFAP410 CFI CFL2 CHCHD5 CIAO3 CILP CIPC CIZ1 CLEC2B CLIC2 CNNM2 COL14A1 COL1A1 COL1A2 COL2A1 COL3A1 COL5A1 COL5A2 COL6A3 COX6C CPA3 CPVL CRADD CREB1 CSF2RB CSGALNACT1 CTSC CXCL12 CXCL13 CYP2B6 CYYR1 DAPK1 DCN DCP1A DDX17 DHCR7 DHRS3 DLX6 DNAJC11 DNER DNPH1 DOCK11 DPYSL2 DRC7 DTL DUSP1 E2F1 E2F8 ECM2 EDNRA EFEMP1 EGR2 ELOVL2 EML2 EPS15 ERGIC1 EVPL F13A1 FADS2 FAM171A1 FAS FBLN1 FBN1 FCER1A FCGBP FCGR2B FGD3 FGL2 FKBP4 FMO1 FNDC1 FNDC3B FOS FOXP1 FSTL1 FUCA1 FYB1 FZD10 GAMT GATA1 GBP3 GEM GFUS GGNBP2 GGTA1 GIMAP6 GNB2 GOLGB1 GPC6 GPR34 GRK3 GUCY1A1 GZMK H1-0 HBB HECA HEG1 HEPH HERC5 HLA-DOA HLA-DRA HLA-E HMMR HOOK1 HSPB8 HTRA1 IFNGR1 IFT122 IGFBP3 IKZF1 INSM2 INSR IPO8 IQGAP2 IRF8 ITGAV ITGB1 ITPR1 JCHAIN KCNK15 KCNK6 KDM4B KHDC1 KIF4A KIFC1 KLHL11 KTN1 LAMP1 LCP1 LGMN LIMA1 LOX LPAR6 LRRC37A LUM LY6E MAN1A1 MAN1A2 MAP3K20 MAPT MARCKS MAT2B MBNL1 MCF2L MELK MID1 MLF2 MME MMP16 MNDA MORC3 MRC1 MS4A6A MS4A6E MSI2 MYBL2 MYH10 MYO15B MYO5A NCAPH NCOA2 NDP NDRG1 NDUFS8 NFE2L3 NID2 NINJ1 NIPAL2 NR3C1 NREP NRP2 NSMF NTN4 NUSAP1 ODF2L OLFML2B OMD PAG1 PAM PAPLN PCBP3 PCLAF PCOLCE PDGFRA PDK1 PDK4 PDLIM5 PDZK1 PDZRN3 PELO PEX26 PIGQ PIP4K2A PLAT PLCD4 PLCG2 PLPP3 PPP2R2A PPT1 PRC1 PREX1 PRKAR1A PSEN1 PSPC1 PTPRC R3HDM4 RAB6B RABEP1 RACGAP1 RARRES1 RBMS1 RBPMS RCBTB2 RGS1 RGS2 RHOA RIMS4 RNASEH2A RNF11 RNF213 RNH1 RRM2 RSRP1 RTN4RL1 SACK1D SAT1 SCNN1A SEC31B SEMA3F SERPINE2 SFMBT2 SFN SGK1 SHARPIN SHPK SIAH2 SIRAL2 SLC18B1 SLC1A3 SLC20A1 SLC25A22 SLC25A27 SLC35A5 SLC9A9 SLX9 SNRK SOCS2 SPARC SPARCL1 SPATS2L SPC25 SPON1 SRPX SSPN ST6GAL1 STARD10 STC2 STK11IP SYNPO2 SYT1 TAGLN2 TCEAL9 TCF4 TENT5A TFF1 TFF3 TGOLN2 TGS1 THBS2 THTPA TJP3 TLR4 TLR7 TMSB4X TOP2A TOX3 TRAK1 TRIM2 TSHZ3 UBE2C UBE2D3 UBE2T UBL3 UTP3 VCAM1 VEZF1 VIM VSIG4 XRRA1 ZBTB20 ZCCHC24 ZDHHC17 ZEB1 ZEB2 ZFAND5 ZFP36L2 ZKSCAN8 ZNF135 ZNF41 ZNF703 ZWINT
Column: bcr1732-S14.xls-Sheet1-SYMBOL
Caption: files for Java Treeview are provided as supplementary information (Additional files 11, 12, 13, **14**)  Additional file 14Complete annotation of the genes in the 421 heatmap  Click here for file

Genes (37): ADAM12 ADAMTS2 ASPN CALD1 CCN2 CILP COL14A1 COL1A2 COL3A1 COL5A2 CPVL CXCL12 DCN DUSP1 ECM2 FBLN1 FN1 FSTL1 HTRA1 IFT122 JCHAIN LUM MAN1A1 MME MRC1 ODF2L PDGFRA PTPRC RARRES1 RGS1 RNH1 SAT1 SLX9 SPARC SPON1 UTP3 VIM
Column: bcr1732.nxml--Symbol
Caption: A paired SAM statistical analysis identified 1,395 genes that were upregulated and 1,**2**  Genes upregulated by AI treatmentLUMODF2LIGJRNH1COL3A1MRC1L1C21orf70CALD1PTPRCASPNCOL14A1COL1A2DCNIFT122PDGFRAFSTL1COL5A2ECM2SPON1CPVLSAS10ADAM12RGS1VIMCTGFSPARCADAMTS2FBLN1DUSP1MAN1A1RARRES1SATHTRA1CILPMMEFN1CXCL12

Genes (1981): A2M ABAT ABCA3 ABCA5 ABCC3 ABCD3 ABCG1 ABHD14B ABHD5 ABI1 ABLIM3 ABRACL ACADSB ACAP1 ACKR3 ACOT7 ACOX2 ACP3 ACSL1 ACSL3 ACSL5 ACTG2 ACYP2 ADA ADA2 ADAM12 ADAM33 ADAM9 ADAMTS2 ADAMTS9 ADAMTSL5 ADAP2 ADCY1 ADGRB2 ADGRE3 ADGRG1 ADGRG6 ADGRL1 ADH1B ADH1C ADH6 ADHFE1 ADM ADORA2A AEBP1 AFF3 AGFG2 AGL AGR2 AGTR1 AHI1 AHNAK2 AIG1 AKAP12 AKIRIN1 AKNAD1 AKR1B1 ALDH1A3 ALDH1L1 ALDH3A2 ALDH9A1 ALG3 ALKBH6 ALOX15B ALOX5AP ALPP AMBP AMPH AMY2B ANAPC16 ANGPTL2 ANGPTL4 ANK3 ANKH ANKIB1 ANKRD12 ANKRD13D ANKRD31 ANKRD36 ANKS3 ANO9 ANXA5 ANXA9 AOPEP AP1M2 AP1S1 AP3S1 AP3S2 APBB1 APH1A APLP2 APOBEC3B APOC1 APOC2 APOD APOL2 APOL3 APRT AQP1 AQP3 AR ARFGEF3 ARFIP2 ARHGAP15 ARHGAP29 ARHGAP32 ARHGAP8 ARHGAP9 ARHGDIB ARHGEF16 ARHGEF17 ARHGEF26 ARHGEF28 ARHGEF3 ARID5B ARNT2 ARPC1A ARPC4 ARRDC1 ARSA ASAH1 ASCC1 ASF1B ASH1L ASPH ASPN ASRGL1 ASS1 ATF1 ATF2 ATF3 ATG5 ATOSA ATP10D ATP1A1 ATP1B1 ATP5F1D ATP6V1F ATP7B ATP8A1 ATP8A2 ATP9B ATPAF1 ATXN1 AUH AURKA AURKB AXIN2 AZGP1 B2M BACC1 BACE2 BAHCC1 BAIAP2L1 BARD1 BAZ1B BAZ2B BCAP31 BCAR1 BCAS1 BCAS4 BCKDHB BCL6 BCLAF1 BDH1 BDH2 BEX1 BEX3 BEX4 BFSP2 BGN BHLHE41 BIRC5 BLZF1 BMERB1 BMP4 BMPR1A BMPR2 BNIPL BOK BPIFB1 BPNT1 BRD3 BRI3BP BRWD1 BSCL2 BSDC1 BSG BSPRY BST2 BTBD16 BTBD2 BTG1 BTG3 BTN3A3 BTRC BZW1 C10orf53 C17orf58 C1QA C1QB C1QTNF3 C1QTNF6 C1R C1orf105 C1orf115 C3AR1 C3orf52 C4A C7 C9orf152 CA11 CA2 CA4 CA8 CACNA2D3 CACYBP CADPS CALD1 CALU CAMK2B CAMK2D CAMK2G CAMK2N2 CAP2 CAPN2 CAPN5 CAPNS1 CARD10 CARTPT CASD1 CASP1 CASR CATSPERB CAV1 CAV2 CAVIN1 CBLN2 CBS CBX6 CCDC120 CCDC170 CCDC68 CCDC74A CCL18 CCL19 CCL2 CCL3L1 CCN2 CCNB2 CCNC CCND1 CCNG2 CD151 CD164 CD1C CD1E CD2 CD24 CD300A CD34 CD36 CD3D CD4 CD40 CD53 CD59 CD68 CD74 CD83 CD86 CD8A CD93 CD96 CDC20 CDC42EP1 CDC42EP3 CDC50A CDC50B CDC6 CDCA4 CDCA7L CDH10 CDH11 CDH5 CDK14 CDK16 CDK17 CDK2AP1 CDK2AP2 CDKN1A CDKN1B CDKN3 CDS1 CDYL CEACAM1 CEBPD CEBPG CEL CELF4 CELF5 CELSR3 CEP126 CFAP100 CFAP410 CFAP68 CFAP70 CFAP91 CFI CGN CGNL1 CGREF1 CHCHD10 CHCHD5 CHD7 CHD8 CHFR CHGB CHI3L1 CHIT1 CHKB CHN2 CHPT1 CHRAC1 CHRD CIAO2B CIB2 CIDEA CILP CISH CIZ1 CKAP2 CKAP4 CKMT1A CLDN12 CLDN4 CLEC2B CLEC3A CLGN CLIC2 CLMN CLPP CLPTM1L CLSTN1 CLSTN2 CLTC CLTCL1 CLU CMKLR2 CMTM4 CNN3 CNNM2 CNTNAP2 CNTNAP5 COCH COG7 COL11A1 COL12A1 COL14A1 COL17A1 COL18A1 COL1A1 COL1A2 COL20A1 COL2A1 COL3A1 COL4A2 COL5A1 COL5A2 COL5A3 COL6A3 COL7A1 COL8A1 COL9A2 COMMD3 COMP COMT COPG1 COPZ2 COQ8B COQ9 CORO1C COTL1 COX11 COX5B COX6B1 COX6C COX8A COXFA4 COXFA4L3 CPA3 CPD CPE CPLX1 CPNE8 CPQ CPVL CR1L CRADD CREBBP CRHR1 CRIP1 CRLS1 CRNKL1 CRYAB CRYZ CSDE1 CSF1R CSF2RB CSK CSRP1 CSRP2 CSTB CTF1 CTHRC1 CTNNAL1 CTNNBIP1 CTNND2 CTSC CTSD CTSF CTSH CTSV CTTN CUX1 CXCL12 CXCL13 CXCL5 CXCR4 CYB5A CYB5D1 CYB5R2 CYBB CYBC1 CYBRD1 CYFIP2 CYP1B1 CYP2B6 CYP2D6 CYP2J2 CYP4Z1 CYRIB CYTH2 CYTIP CYTL1 CYYR1 DACH1 DACT1 DAP3 DAPK1 DCAF10 DCHS1 DCLK1 DCN DCP1A DCPH1 DDB2 DDX17 DDX18 DDX39A DDX4 DDX5 DDX6 DECR1 DECR2 DEK DENND1C DEPP1 DGAT2 DGCR6L DGKE DHCR7 DHRS2 DHRS3 DHX29 DIO2 DIPK2B DIXDC1 DKK3 DLD DLL3 DLST DLX6 DMKN DMRT2 DNAAF9 DNAJA1 DNAJA4 DNAJB11 DNAJB5 DNAJC1 DNAJC12 DNAJC19 DNAJC21 DNAJC28 DNAJC3 DNAJC9 DNALI1 DNER DNM3 DNPH1 DOCK10 DOCK11 DOCK2 DOCK8 DOCK9 DR1 DRC4 DRC7 DSP DST DSTN DTL DUSP1 DUSP26 DUSP4 DUSP5 DYNC1I1 DYNC1I2 DYNLRB1 DYRK4 E2F1 E2F2 E2F5 EBP ECHDC1 ECHDC2 ECM2 EDNRA EFEMP1 EFEMP2 EFNA1 EFNB3 EGFR EGR1 EHHADH EIF1AX EIF2S1 EIF3M EIF4A3 EIF4B EIF4EBP1 EIF4EBP2 EIF4G2 EIF6 ELAPOR1 ELF2 ELF3 ELF5 ELL2 ELN ELOVL2 ELOVL5 EML2 EMP1 EMP3 ENC1 ENG ENO2 ENPP1 ENPP5 EPB41L4B EPHX1 EPN2 ERBB2 ERBB4 ERGIC1 ERGIC2 ERRFI1 ESR1 ESYT2 ETNK2 EVA1C EVL EVPL EXTL3 EYA2 EZR F11R F13A1 F2RL1 FABP4 FADS1 FADS2 FAF2 FAH FAM107B FAM111A FAM120AOS FAM167A FAM171A1 FAM171B FAM222B FAM234B FAM3B FARP1 FAS FAT2 FBLIM1 FBLN1 FBLN2 FBN1 FBP1 FBXL7 FBXO10 FCER1A FCER1G FCGBP FCGR3A FCGRT FDFT1 FETUB FGD3 FGD5 FGF1 FGFR1 FGL2 FHL1 FHL2 FIS1 FKBP1A FKBP4 FKBP5 FKRP FLNB FLOT2 FMO1 FMO4 FMO5 FMOD FN1 FNDC1 FNDC3A FOS FOSB FOXA1 FOXO3 FOXP1 FRMD6 FRZB FST FSTL1 FSTL3 FUCA1 FXYD6 FYB1 FZD10 FZD6 GABARAPL1 GABBR1 GALE GALNT14 GALNT3 GALT GAMT GANAB GARNL3 GATA1 GATA2 GATA3 GBF1 GBP2 GBP3 GBP4 GCAT GCLC GDF15 GEM GFPT1 GGH GGNBP2 GGTA1 GHITM GIMAP5 GIMAP6 GINS2 GIPR GJA5 GLCE GLRX GLS GLYATL1 GM2A GMCL1 GMPPA GNAI1 GNAS GNB2 GOLGA8A GOLGB1 GOLM1 GOLM2 GOLPH3 GOSR2 GPALPP1 GPAM GPAT4 GPATCH11 GPC1 GPC3 GPLD1 GPR132 GPR160 GPR162 GPR34 GPRC5A GPRC5B GRB2 GRB7 GREM1 GRIP1 GRK3 GSE1 GSN GSPT1 GSR GSTM3 GSTO2 GTF3C1 GTSE1 GUCY1A1 GYG2 GZMK H1-0 H2AC6 H2BC12 H2BC15 H2BC21 H3-3B H3C10 H4C3 H4C8 H6PD HAPSTR1 HARS2 HAUS2 HBB HCAR1 HDAC4 HDAC7 HDAC8 HDC HDDC2 HDLBP HEATR1 HECTD1 HEG1 HEPH HERC5 HERC6 HEXIM2 HGD HHAT HHIP HID1 HIF1A HINT1 HIRA HIVEP2 HIVEP3 HLA-B HLA-DMA HLA-DOA HLA-DPA1 HLA-DPB1 HLA-DQA1 HLA-DQB2 HLA-DRA HLA-DRB1 HLA-E HLA-G HM13 HMGA1 HMGCS2 HMMR HNRNPC HNRNPD HOGA1 HOMER1 HOMER2 HOOK1 HOXC10 HOXC11 HOXC13 HPCAL4 HPS5 HPX HS6ST3 HSP90AA1 HSP90B1 HSPA2 HSPA8 HSPB8 HSPBP1 HSPD1 HTR3A HTRA1 HYAL2 HYCC1 IBTK ICAM3 ID3 IDH1 IDI2 IER3 IER3IP1 IFI30 IFI6 IFIH1 IFITM1 IFITM2 IFNAR1 IFNGR1 IFT122 IGF1R IGF2BP2 IGFBP3 IGFBP4 IGFBP6 IGSF21 IGSF9 IKZF1 IL17RB IL1B IL1R1 IL20RA IL2RB IL2RG IL32 IL36RN IL6ST IL7 ILF2 IMPDH2 INHBA INO80 INPP4B INSIG1 INSM1 INSM2 INSR INTS2 IPO4 IPO7 IPO8 IPO9 IQGAP1 IQGAP2 IRF1 IRF2BP2 IRF8 IRF9 IRS2 IRX1 IRX2 ITGA11 ITGA2 ITGA3 ITGA5 ITGA7 ITGAL ITGAM ITGAV ITGB1 ITGB2 ITGB6 ITIH5 ITM2A ITM2C ITPK1 ITPR1 ITPR2 IVD JADE3 JCHAIN JUP KALRN KANK4 KAT2A KCNAB2 KCNC1 KCND2 KCNIP4 KCNJ10 KCNK1 KCNK15 KCNK3 KCNK4 KCNK6 KCNS1 KCNS3 KCTD13 KCTD14 KCTD7 KDELR3 KDM4B KHDC1 KHDRBS3 KIF5C KIFBP KIFC3 KITLG KLF7 KLHDC9 KLHL11 KLHL42 KLHL8 KLK10 KLK13 KLK5 KLK6 KLRK1 KPNA3 KPNB1 KRT13 KRT14 KRT17 KRT18 KRT19 KRT23 KRT4 KRT5 KRT6B KRT7 KRT75 KRT8 KRTCAP2 KTN1 KYNU LAD1 LAMA3 LAMB1 LAMB2 LAMP1 LAMP5 LAP3 LAPTM4B LAPTM5 LARP4 LASP1 LCN2 LCP1 LDB2 LDHA LDLR LDLRAD4 LDOC1 LFNG LGALS2 LGALS3 LGALS9 LGI2 LGMN LGR4 LHX6 LIMA1 LIMD2 LLGL2 LMAN2 LMLN LMNA LMO4 LONP2 LOX LOXL1 LPAR6 LPCAT4 LRATD1 LRATD2 LRBA LRIG1 LRP2 LRP5 LRRC32 LRRC37A LRRC38 LRRC51 LRRC59 LRRC74A LRRC8E LRRN1 LSP1 LTA LUC7L2 LUC7L3 LUM LURAP1L LY6E LY6K LY86 LYST MACROH2A1 MACROH2A2 MAD1L1 MAD2L1 MAF MAFB MAGEB1 MAGED2 MAK MAL2 MAN1A1 MAN1A2 MAN2B2 MAOA MAP3K1 MAP3K10 MAP3K2 MAP3K20 MAP4K4 MAP7 MAPK10 MAPT MARCKS MARF1 MAST4 MAT1A MAT2B MBNL1 MBOAT2 MBOAT7 MBP MBTPS1 MCAM MCF2L MCM2 MCM5 MCRS1 MED15 MED24 MED8 MEGF6 MEGF9 MELK MEST METTL15 MFAP2 MFGE8 MFSD2A MGLL MGMT MGP MID1 MIDEAS MINDY2 MKI67 MLANA MLF2 MLKL MLLT6 MLPH MLXIP MMADHC MMD MME MMP1 MMP11 MMP13 MMP14 MMP15 MMP16 MMP19 MMP2 MMP3 MMP7 MMP9 MMRN1 MMS19 MNDA MORF4L2 MPC2 MRAS MRC1 MRFAP1L1 MRPL13 MRPL15 MRPS23 MRPS30 MRTFB MS4A1 MS4A6A MS4A6E MS4A7 MSI2 MT1B MT1H MT1M MT1X MT3 MTARC1 MTMR2 MTMR8 MUCL1 MX1 MXRA5 MYB MYBL2 MYH10 MYH11 MYL9 MYLK MYO10 MYO15B MYO5A MYO9B MYOF MYORG MYRF MYRIP N4BP2L2 NAAA NAIP NANOS1 NAPA NAPSA NAT1 NAT2 NBPF3 NCAPH NCKAP1 NCOA2 NCOA7 NDP NDRG1 NDUFA6 NDUFB7 NDUFB9 NDUFC2 NDUFS6 NDUFS8 NDUFV1 NEBL NECAB3 NEK2 NELL2 NES NFATC3 NFIA NFIB NFIX NFKBIZ NFYC NGRN NHERF1 NHSL1 NHSL3 NID2 NIN NINJ1 NINJ2 NIPAL2 NKG7 NKX3-1 NLE1 NLGN2 NLRP4 NMB NME1 NME2 NME3 NME9 NMI NMNAT2 NMT2 NOD2 NOL11 NOL6 NOP16 NOP53 NOSTRIN NOTCH4 NOVA1 NOXA1 NOXRED1 NPHP3 NPY1R NR4A2 NREP NRIP3 NRP2 NRSN2 NSG2 NSMF NT5DC2 NT5E NTN4 NTRK2 NUAK1 NUCB1 NUCB2 NUDT14 NUDT3 NUMB NUP58 NUSAP1 OBSL1 OCIAD2 OCLN ODF2L OGA OGFOD1 OLFM1 OLFM2 OLFML2B OLFML3 OLR1 OMD ORC1 OS9 OSBP2 OSBPL8 OTUB1 OTUB2 OXCT1 P4HB PABPC1 PABPN1 PAFAH1B2 PAG1 PAK4 PALMD PAM PANK2 PAPLN PAQR6 PAQR7 PARD3 PARP14 PARP6 PARP9 PARVA PATJ PBX1 PBX3 PCBP2 PCBP3 PCDHB15 PCED1A PCK2 PCLAF PCNA PCOLCE PCSK1 PCSK6 PCSK7 PCYOX1 PCYT2 PDCL PDE4DIP PDE5A PDE7A PDGFRA PDGFRB PDHA2 PDHB PDK4 PDLIM3 PDLIM4 PDLIM5 PDPK1 PDPN PDSS2 PDXK PDXP PDZK1 PDZRN3 PELO PEMT PERP PEX26 PEX6 PFKP PFN2 PGAM1 PGD PGLS PGRMC2 PGS1 PHF20L1 PHF23 PHGDH PHKA1 PI16 PIF1 PIGQ PIK3C2A PIK3C2G PIK3R3 PIK3R5 PIM2 PIP PIP4K2A PIR PKD1 PKIB PKM PLA2G15 PLA2G2A PLAAT4 PLAT PLAU PLAUR PLCD4 PLCE1 PLCH1 PLEK PLEKHF2 PLEKHH2 PLEKHO1 PLIN1 PLIN2 PLK4 PLOD3 PLPBP PLPP2 PLPP3 PLS3 PLSCR1 PLVAP PLXDC1 PLXNA2 PLXNA3 PLXNB1 PLXND1 PMEPA1 PMVK PNRC2 POFUT1 POLB POLR1A POLR2E POLR2J POMGNT1 PON3 POP5 PPA1 PPFIA1 PPFIBP2 PPM1D PPME1 PPP1CA PPP1R14C PPP1R3B PPP2R2A PPP2R5A PPT1 PRC1 PRDX1 PRDX3 PRELP PREX1 PRICKLE2 PRKACB PRKAR1A PRKCD PRKCH PRKD1 PRLR PRMT1 PRNP PROCR PROM1 PROS1 PRR11 PRRC2C PRSS16 PRSS23 PRSS8 PSAP PSD3 PSD4 PSMA3 PSMA6 PSMB8 PSMB9 PSMC4 PSMD13 PSMD6 PTBP2 PTGER3 PTGES PTGIS PTHLH PTMA PTP4A2 PTPN13 PTPRC PTPRJ PTPRK PTPRN2 PTPRU PVALB PVR PXDN PXK PYDC1 PYGB PYGL QDPR QSER1 QSOX2 RAB20 RAB23 RAB2A RAB32 RAB3B RAB6B RABAC1 RACGAP1 RAD21 RAD50 RAD51 RAD52 RAI14 RALGAPB RALY RAMP3 RANBP2 RANGAP1 RAPGEF5 RARRES1 RARRES2 RASA1 RASGEF1A RASGRP1 RASGRP3 RASIP1 RBBP7 RBBP8 RBCK1 RBL2 RBM20 RBMS1 RBPMS RCAN1 RCBTB1 RCBTB2 RCOR3 REEP5 REEP6 RESF1 RFX1 RGMB RGS12 RGS2 RGS5 RHBDF2 RHOA RHOBTB3 RHOJ RIMS4 RIPK3 RMC1 RMDN1 RNASEH2A RNF115 RNF141 RNF144A RNF17 RNF213 RNF43 RNH1 RNPC3 RORA RORC RPF2 RPL10 RPL10L RPL12 RPL15 RPL21 RPL27A RPL30 RPL37A RPL38 RPL39 RPL7A RPLP1 RPRD1A RPRD2 RPRM RPS16 RPS19 RPS20 RPS23 RPS4X RPS6KL1 RRM2 RRM2B RRP8 RSAD2 RSPO2 RSRP1 RTN1 RTN4 RTN4RL1 RTP4 S100A13 S100A14 S100A2 S100A4 S100A7 S100A8 S100A9 S100P SAA1 SACK1D SAMD1 SAMD9 SAPCD2 SASH1 SAT1 SATB1 SCCPDH SCD SCGB2A1 SCGB2A2 SCIN SCNN1A SCUBE2 SCYL3 SDC2 SDC4 SDCBP2 SDHD SDK1 SDR16C5 SDS SEC24D SEC31B SEC61A1 SEH1L SELENOM SELL SEMA3F SEMA4A SENP8 SEPTIN11 SEPTIN4 SEPTIN7 SERPINA5 SERPINA6 SERPINB5 SERPINE2 SERPING1 SERPINH1 SERTAD3 SERTAD4 SET SETBP1 SEZ6 SEZ6L2 SF3A2 SFMBT2 SFN SFTPB SGK1 SGK3 SH3BGRL SH3BP4 SH3GLB2 SH3PXD2A SHARPIN SHC2 SHISA4 SHMT2 SHROOM3 SIAE SIAH2 SIDT2 SIGLEC11 SIN3A SIPA1 SIRPA SIX1 SKAP2 SKI SLC12A2 SLC15A3 SLC16A1 SLC18B1 SLC19A2 SLC1A2 SLC1A3 SLC1A4 SLC1A5 SLC22A17 SLC22A23 SLC25A12 SLC25A27 SLC25A29 SLC25A3 SLC25A4 SLC25A51 SLC27A2 SLC29A1 SLC2A10 SLC2A14 SLC2A4RG SLC2A5 SLC30A2 SLC30A6 SLC30A9 SLC31A2 SLC35A2 SLC35A4 SLC35E1 SLC35F2 SLC36A1 SLC38A1 SLC39A1 SLC39A13 SLC39A4 SLC39A6 SLC3A1 SLC3A2 SLC40A1 SLC44A2 SLC45A3 SLC4A8 SLC52A1 SLC52A3 SLC5A6 SLC60A1 SLC66A3 SLC6A15 SLC75A1 SLC7A11 SLC7A2 SLC7A5 SLC7A8 SLCO2B1 SLX1B SLX9 SMARCAD1 SMG1 SMG7 SMO SMPDL3B SNCAIP SNED1 SNORC SNPH SNRK SNRPN SNTG2 SNW1 SNX15 SNX4 SNX8 SOCS2 SOCS3 SOD2 SORBS1 SORL1 SOX9 SPACA9 SPARC SPARCL1 SPATS2L SPC24 SPEM2 SPHK1 SPOCK1 SPON1 SPP1 SPRED2 SPRR1B SPRY4 SPRYD3 SPSB1 SPTAN1 SPTLC2 SQLE SRA1 SRARP SRC SRI SRP9 SRPX SRSF1 SRSF2 SRSF5 SRSF8 SSBP2 SSPN SSR1 ST14 ST3GAL2 ST3GAL5 ST6GAL1 STARD10 STARD3 STAT1 STC1 STC2 STEAP1 STEAP2 STEAP3 STEAP4 STIM1 STK10 STK32B STK39 STRAP STRBP STRIP2 STT3B STXBP6 SUCLA2 SULF2 SULT1A1 SULT1C2 SULT4A1 SUN1 SUPT4H1 SVIL SYCP2 SYDE1 SYK SYNCRIP SYNGR1 SYNPO2 SYP SYPL1 SYT13 SYT17 SYT7 SYT9 TACC1 TAF1 TAF6L TAGLN TAGLN2 TAOK1 TARBP1 TARBP2 TARP TAT TBC1D13 TBC1D2B TBC1D9 TBCB TBXA2R TCEA1 TCEAL6 TCEAL9 TCF4 TCIM TCTA TDO2 TENM4 TEX264 TF TFAP2A TFAP4 TFF1 TFF3 TFR2 TGDS TGFB2 TGFB3 TGFBR3 TGOLN2 TGS1 THAP12 THBS1 THBS2 THBS4 THEMIS2 THNSL1 THOC3 THOC6 THRSP THSD4 THTPA TIA1 TICRR TIMM17B TIMM50 TIMP3 TINCR TJP3 TKT TLCD1 TLE4 TLK2 TLR1 TLR7 TM4SF18 TMA7 TMBIM6 TMED2 TMEM123 TMEM176B TMEM205 TMEM254 TMEM263 TMEM39A TMEM40 TMEM43 TMEM45A TMEM47 TMEM50B TMEM87B TMPRSS5 TMSB4X TNC TNFAIP6 TNFRSF19 TNFSF13B TNN TNNI3 TOB1 TOM1 TOM1L2 TOMM40 TONSL TOP2A TOX2 TOX3 TP53 TP53BP2 TPD52 TPM2 TPR TPRA1 TPRG1 TPRN TRAF3IP2 TRAF5 TRAP1 TRARG1 TREM1 TREM2 TRIAP1 TRIB1 TRIB2 TRIM2 TRIM25 TRIM29 TRIM58 TRIP13 TRMT2B TRPS1 TRPV1 TRUB1 TSEN15 TSG101 TSLP TSPAN13 TSPAN3 TSPAN31 TSPAN5 TSPAN6 TSPAN9 TSPYL5 TTC12 TTC17 TTC19 TTC22 TTC3 TTC6 TTK TTYH2 TUBA1A TUBA1B TUBB3 TULP4 TUT4 TXNRD1 TXNRD2 TYR TYROBP UBA1 UBA3 UBA52 UBB UBD UBE2C UBE2D3 UBE2E2 UBE2L6 UBE2T UBE2Z UBL3 UBL5 UCHL1 UFC1 UGDH ULBP2 ULK1 UMPS UNC13B UNC5B UNC5C UNG UQCRC2 USF2 USP18 USP39 UTP3 UTRN UVSSA VAMP8 VAV1 VAV3 VBP1 VCAM1 VCAN VCF2 VDAC1 VEGFB VEGFC VIM VIRMA VIT VPREB3 VPS35 VSIG4 VWF WDR1 WDR26 WDR4 WDR89 WFDC2 WLS WRAP53 WWOX XKR6 XXYLT1 YAP1 YBX3 YIPF1 YWHAG YWHAZ ZBTB18 ZBTB20 ZC2HC1C ZC3H18 ZCCHC10 ZCCHC24 ZDHHC14 ZDHHC20 ZEB1 ZFP36L2 ZFTRAF1 ZHX2 ZKSCAN1 ZKSCAN8 ZMYM2 ZNF10 ZNF135 ZNF136 ZNF200 ZNF211 ZNF22 ZNF264 ZNF280D ZNF292 ZNF331 ZNF347 ZNF382 ZNF385B ZNF41 ZNF501 ZNF562 ZNF566 ZNF576 ZNF581 ZNF594 ZNF613 ZNF653 ZNF655 ZNF703 ZNF710 ZNF718 ZNF75A ZNRF1 ZNRF2 ZWINT
Column: bcr1732-S10.xls-Sheet1-SYMBOL
Caption: files for Java Treeview are provided as supplementary information (Additional files 7, 8, 9, **10**)  Additional file 10Complete annotation of the genes in the 2418 heatmap  Click here for file

Genes (7): CCND1 FAS FKBP15 MAN1A1 PDZK1 TBP TFF1
Column: bcr1732-S1.xls-Sheet1-Gene
Caption: Quantitative real-time PCR was conducted in five genes of interest (CCND**1**)  Additional file 1Primer sequences used in RT-PCR  Click here for file

Paper: PMC1929101 (part 2 of 2)
